Paper: PMC12642397
Source: Rummagene, which extracts columns of genes from supplementary tables. Genes are given as human symbols even where the study used another organism, and not in the table's order.

Column: media-2.docx-0-ACTL6B
Genes (12): ALK ARMC3 ATCAY BHMT C10orf90 C1QL4 CAMKV CBLN4 CELSR3 CNTN2 CNTNAP2 CNTNAP4

Column: media-2.docx-0-COL20A1
Genes (12): COL26A1 COL2A1 DBH DCC DCX DPYSL5 ELAVL2 ELAVL4 FAT3 FBLL1 FGL1 FSD1

Column: media-2.docx-0-FSTL5
Genes (12): GPC2 GPRIN1 H2BC26 H4C1 HPDL ICAM5 IGFALS IGFBPL1 INA KRT31 LAMA1 LCN1

Column: media-2.docx-0-LINGO2
Genes (12): MAB21L1 NCAN NELL1 NKAIN1 OLFM3 PPM1E PZP RAB39A RAB3C RELN RTL1 SCG3

Column: media-2.docx-0-SERPINI2
Genes (12): SEZ6L SLIT1 ST8SIA2 ST8SIA3 SYT5 TFAP2B TH TMEFF1 TNR VGF XKR7 ZNF469
